Paper: PMC9354418
Source: Rummagene, which extracts columns of genes from supplementary tables. Genes are given as human symbols even where the study used another organism, and not in the table's order.

Column: 40104_2022_739_MOESM1_ESM.docx-1-Gene
Caption: Day-old male Cherry valley ducklings with an initial average body weight of 48 ± **1**  Additional file 1: Table S1. Composition and calculated nutrient content. Table S2. Primers used for real-time PCR quantification of duck target organisms. Table S3. The length, weight, and content pH value of ileum response to E. coli and dietary RS treatment. Fig. S1. Responses of performance and tibia growth to dietary RS and β acid in ducks subjected E. coli injection. Fig. S2. Effect of RS diet and β acid on bone formation, and calcium (Ca) and phosphorus (P) concentration in meat ducks subjected E. coli injection. Fig. S3. MI-2 treatment has no apparent effect on performance and tibia growth in ducks subjected E. coli injection
Genes (10): IL6, FFAR3, FFAR2, TJP1, TNFSF11, GAPDH, IL17A, TNFRSF11B, IL18, IL10
